Gene lists read by software from the paper's tables and supplementary files (Rummagene). Names were converted to human gene symbols, whatever the organism studied; row order is not kept.

Genes (46): PSEN2, DNAJC19, TMPO, LAMP2, DSC2, ABCC9, SYNE2, TCAP, FOXD4, TNNC1, TNNI3, TPM1, CTF1, CSRP3, TTR, LAMA4, PSEN1, SCN5A, FHL2, SYNE1, ACTC1, ELP1, PLN, BAG3, RBM20, LMNA, DSG2, EYA4, TNNT2, SGCD, ANKRD1, VCL, LDB3, NEXN, MYH7, ACTN2, DES, MYBPC3, DSP, SDHA, MYPN, FKTN, MYH6, EMD, TTN, NEBL
Column: v1.xml-Table_1-GENE

Genes (28): MYL3, MYL2, TTR, LAMP2, TCAP, CAV3, COX15, ACTN2, MYBPC3, CRYAB, GLA, PRKAG2, VCL, ANKRD1, MYLK2, MYO6, TPM1, PLN, TNNI3, NEXN, MYH7, TNNT2, TTN, MYH6, CSRP3, TNNC1, ACTC1, MYOZ2
Column: v1.xml-Table_2-GENE

Genes (13): MYH7, TNNI3, TPM1, TTN, MYL2, GLA, DES, ACTC1, MYL3, TTR, TNNT2, MYPN, BAG3
Column: v1.xml-Table_3-GENE

Genes (10): LDB3, MYBPC3, LMNA, ACTC1, DTNA, CASQ2, GLA, ELP1, TNNT2, MYH7
Column: v1.xml-Table_4-GENE

Genes (14): DSC2, STRN, TMEM43, RYR2, JUP, DSP, LMNA, CTNNA3, PKP4, DSG2, TTN, PKP2, DES, DNAJC19
Column: v1.xml-Table_5-GENE

Paper: PMC4467885
